Source: Rummagene, which extracts columns of genes from supplementary tables. Genes are given as human symbols even where the study used another organism, and not in the table's order.

Genes (8): CCL2, EGR1, IGF2BP3, ITPKA, KCTD12, NRP1, NTM, SYT7
Column: MI2013-437123.nxml--Gene
Caption: KCTD12 was also upregulated by NAMPT, but the effect did not reach statistical significance (**Table 2**)  Upregulation of gene expression by NAMPT, as analyzed by real-time PCREGR1MMP-1SYT7ITPKACCL2NTMIGF2BP3NRP1KCTD12

Paper: PMC3766615
